Paper: PMC9509617
Source: Rummagene, which extracts columns of genes from supplementary tables. Genes are given as human symbols even where the study used another organism, and not in the table's order.

Column: 13287_2022_3175_MOESM4_ESM.docx-0-Primers
Caption: Thermal Cycler (Thermo Fisher Scientific, USA). The specific primers are listed in Additional file **4**  Additional file 4: Table S1. Primers used in this study; Table S2 Antibodies used in this study; Table S3 Potential pathogenic variants detected in the man with complete SCOS
Genes (14): ZBTB16 SOX2 NANOS2 LGR5 PLPPR3 WNT8B RSPO3 WNT3A TSPAN33 WNT2B NANOG DMRT1 POU5F1 ID4

Column: 13287_2022_3175_MOESM4_ESM.docx-2-Gene
Genes (8): ZNF544 ACKR3 GFUS SLC19A3 COL6A3 FRMPD3 PIWIL2 PKP3

Column: 13287_2022_3175_MOESM5_ESM.xlsx-Sheet1-ID
Caption: found between the control and PIWIL2−/− groups (Additional file 3: Fig. S3A, Additional file **5**)  Additional file 5: Table S4. DEGs between control and PIWIL2-/- hiPSCs
Genes (73): LEFTY1 AHNAK2 ADNP PDCD6 MT1E UTF1 CCDC137 WNT3 ZNF260 CHGA CAT CLC HSPA2 TSPAN14 BORCS5 DND1 JRK RBM46 SFRP1 MFAP3 ANXA1 MAFG PCDHA1 CELF2 ZNF133 MAGEA4 CLEC4D SYNDIG1L MSANTD3-TMEFF1 CCNJL LBHD1 RNMT SALL2 TMED5 CA11 FGF4 DCP2 NPIPA3 NODAL RGPD1 MBD3 DNAJB5 CNR1 CR1L DDIAS PCED1A AADACL3 PEDS1-UBE2V1 ZNF560 ABHD12B APOBEC3B RPL36A-HNRNPH2 LEFTY2 MDM4 LCP1 TRIM32 ZNF248 ZNF569 ZNF486 FGF8 PIWIL2 CUZD1 ISY1-RAB43 CTDSPL TMEM190 MNS1 ZFP30 ASNSD1 SACS SLC39A1 POMK POTEE C3
